Source: Rummagene, which extracts columns of genes from supplementary tables. Genes are given as human symbols even where the study used another organism, and not in the table's order.

Genes (16): AHRR ANPEP ARL15 CNTNAP2 CPAMD8 CSRNP1 F2RL3 FGF20 GNG11 GPR15 HOXA4 SCAMP5 SKI XYLT1 ZMIZ1 ZNF385D
Column: 41467_2025_58357_MOESM4_ESM.xlsx-Sheet1-Unnamed_3

Genes (22): ATG9B BRD1 CA10 F2RL3 GFI1 HSPG2 LRP5 LSAMP ME3 MEIS2 NAA20 PCDH1 PYGL RARA RBFOX2 SBSPON SEMA4F SIM1 SST TSPAN5 USP42 WSCD1
Column: 41467_2025_58357_MOESM6_ESM.xlsx-Sheet1-Unnamed_6

Genes (6): C6orf163 CARS2 CNIH3 LDB2 PIGG SFPQ
Column: 41467_2025_58357_MOESM11_ESM.xlsx-Sheet1-Unnamed_1

Genes (15): AHRR ANPEP ARL15 CNTNAP2 CPAMD8 CSRNP1 F2RL3 FGF20 GPR15 HOXA4 SCAMP5 SKI XYLT1 ZMIZ1 ZNF385D
Column: 41467_2025_58357_MOESM19_ESM.xlsx-Sheet1-Unnamed_3

Paper: PMC11968855
